Paper: PMC10353051
Source: Rummagene, which extracts columns of genes from supplementary tables. Genes are given as human symbols even where the study used another organism, and not in the table's order.

Column: Table1.XLS-bing-Supplementary_Table_1_Summary_of_667_cellular_aging_and_senescence-related_genes_
Caption: Click here for additional data file
Genes (650): CLU, SCMH1, NOX4, HTRA2, GRM5, OPTN, PNPT1, CTSC, NAPEPLD, PDX1, ALDOC, MTOR, JUN, EIF2AK4, FZR1, ELAVL1, H2BC26, IGFBP1, H2BC8, COMP, NUDT1, FOXO4, LAPTM5, NAMPT, H3C3, LITAF, PRKAA1, CALB1, IGFBP2, TERT, RABGGTA, COL4A5, EIF2S2, SLC6A3, KAT6A, PEA15, KYNU, SLC2A4, IL1B, PPP1R9A, H1-1, ERO1A, MAPKAPK3, GJB2, CDKN2A, TXN, RSL1D1, PRNP, GNRH1, MOV10, PDHA1, MDH2, COL1A2, ANAPC10, IL6, TREX1, TNF, H2BC13, ME1, UBA52, CBX6, CLDN1, GFAP, TBX2, NPM1, TNRC6B, GCLM, VAT1, IDE, CREB1, LOXL2, GUK1, RETN, TERF2, H2BC12, DNMBP, GBP2, CXCL14, ARK2C, DNMT3A, DLD, RPN2, GOT1, B2M, CCL27, AGO3, IFNG, MAPK7, CBX2, CCL11, CDC16, TFRC, GOT2, EHMT2, CD44, CTSS, SP1, ANAPC7, ANAPC16, VWF, LEP, RGL2, ZNF277, TNFAIP3, TLR4, CYP1B1, PPARGC1A, BRCA2, LRP1, NUP62, ALDH1A3, APEX1, BMPR1A, H3C14, CCN2, IL1A, H3-3B, AURKB, MAP2K4, CABIN1, IGFBP5, MARCHF5, IL33, NTRK1, H2AC7, H4C15, ID1, OPA1, MARCKS, H2BC11, MRE11, ALDH3A1, INPP5D, ETS1, RAD54B, UBN1, CLN8, TDO2, LRRK2, CBX8, C4A, TNFRSF1B, MAPK10, BGLAP, TERF2IP, NPY5R, IDO1, CDK2, HPS5, RAD50, FILIP1L, CHEK1, COL4A2, BCL2, SCAP, ATP8A2, ANAPC4, EGR1, MME, CGAS, CCN4, CNP, PPP3CA, FOXM1, AMH, ENDOG, MAP3K3, EHMT1, JCHAIN, WNT1, TP53, TNFAIP2, H2AJ, NFKB1, NUAK1, BAK1, DAG1, E2F3, TFDP2, ACSS2, PHC1, AKT1, NMNAT2, OGG1, MT-ATP6, CXCL8, CDKN2B, NEK6, MAPK3, VCAM1, ROMO1, WNT16, ERCC2, AMFR, NQO1, YBX1, MMP7, JUND, P2RY1, DERL1, GSK3A, GNAO1, S100A4, G6PD, IGFBP6, TP63, PAX5, H3C12, TNRC6A, CALCA, POT1, MBD2, MSH2, PAX2, RASA3, FABP3, DKK1, TNRC6C, H4C4, PTH1R, IL15, ZNF354A, LIMS1, WRN, PENK, TACR3, H1-3, MAGEA2B, QPRT, MGST1, ABL1, H1-4, SERPINF1, TGFB1I1, NDUFB11, LMNB1, ANAPC11, NEK4, CDC25B, CDK4, CAT, H2BC21, EIF2AK1, ECRG4, MAPKAPK5, EFEMP1, EPO, H3C15, CALR, H3C10, CISD2, AGO4, ULK3, LDHA, UQCRFS1, VASH1, ENO1, CDC26, CLTB, HSPA2, LGALS3, C1QB, YPEL3, SLC32A1, MT-CO1, GNS, HBS1L, MDM4, ARG1, TERF1, GJB6, DCN, MINK1, SMURF2, H4C8, PRMT6, RBL2, H2BC6, SPI1, NME2, AOPEP, NBN, RING1, RPS6KB1, ATP5MC3, H4C11, ZKSCAN3, H2AZ1, PML, RPS6KA1, RPS6KA2, LAMA1, EEF1E1, H2BC1, TPRA1, MAP2K6, HTR2A, TMED10, ICAM1, HRAS, KCNE2, ANAPC15, TINF2, CEBPB, PICALM, AFMID, SCO2, E2F1, MAP2K3, CTNNA1, POLB, KRT25, H4C13, TIMP2, C1QA, CA4, FCGR2B, H3C6, ZMIZ1, E2F4, TNIK, THBS1, CDK6, CX3CL1, PDP2, ANAPC5, UBE2S, HLA-G, SERPING1, CCNE2, KIR2DL4, FN1, PRELP, CCNE1, BMAL1, PSEN1, TSPYL5, PKM, H2BC12L, COL1A1, TBX3, CTC1, TFAP2A, ESM1, SMC5, PHC3, GHRHR, SMPD1, H2AC19, DIABLO, IGFBP4, RB1, H3-4, H2AZ2, H2AC20, PRKDC, DDC, FBXO4, HK1, GSN, AHR, IL10, TGFBR2, TIMP1, RHOB, TSPO, MAPKAPK2, H3C8, GRB2, BCL2L12, KL, ME2, MAPK9, IRF7, NFE2L2, RAB5B, F3, KRT83, ID2, H2AC6, SPP1, KRTAP4-9, MAP2K7, ANXA5, SIRT3, LDB2, IRAK1, KRTAP4-3, MAP4K4, RRAS, BCL6, NPC2, ACD, HCST, MDM2, BRAF, HAMP, H2AC8, MAPK11, H2AC4, KAT5, IDO2, UBE2E1, RBL1, AADAT, CNR1, STAT3, EP400, ZMPSTE24, PCK1, PHC2, H3C4, GAPDH, CDKN1C, MPO, HTATIP2, CRYAB, RAB31, NPY2R, KLF5, MT-ND4, PCSK6, SERPINE1, RELA, H3C13, ADM, SMC6, ANXA3, FOXG1, KDM6B, IGFBP3, C3, KRTAP4-5, TFDP1, MIF, S100A6, UQCRQ, ASS1, ENO3, GPNMB, KMO, NSMCE2, CDC23, ADA, SREBF1, TFCP2L1, ARG2, MAP1LC3B, FH, H4C9, H4C12, VENTX, MMP1, CDKN2D, CBX4, PPP1R9B, ASF1A, ALOX12, CDC27, UCP3, ETS2, H3-3A, DCLK1, VIM, KRT14, ALDH1A1, BMI1, RAB13, MAP2K1, PITX3, NFKB2, ANAPC1, AGO1, H4C1, E2F2, PRDM2, RPS27A, HYAL2, EZH2, LONP1, DNAJA3, IFNB1, COQ7, PTEN, EDNRB, STAT1, H1-5, PSMD11, ATR, FCGR2A, ATG7, GBA1, SLC30A10, MORC3, MDH1, ADIPOR2, IRF5, RPS6KA3, PLA2R1, ITGB2, H2BC15, NF1, TWIST1, EED, ATP2B1, BECN1, MAPK8, H4C5, MSN, FOS, ACMSD, CREG1, SLC12A2, KRT16, CLIC4, H2AC18, ERCC1, TGFB3, KRTAP4-8, RNF2, CDKN1B, EEF2, S100A11, H2BC9, BCL2A1, H4C3, PAWR, NDRG1, POLG, MAPK1, MBD3, GSTA1, H2BC7, H2BC4, H4C6, LYZ, CITED2, ING2, PLK2, KRAS, ISG15, H2BC10, UBC, AGER, IFI16, HIRA, H2BC14, IGSF3, H2BC5, CACYBP, COL3A1, CD68, RBBP7, SLC2A1, NR5A1, TH, PTGES3, NOS1, H2AC14, SGK1, PRKCD, MPEG1, RBBP4, SUZ12, SIRT5, UBE2C, C1QC, EFCAB14, MAGEA2, HAAO, IGFBP7, HBA1, UBB, UBE2D1, SIN3A, NRG1, CDKN1A, SPARC, NDN, H3C11, AKT3, HMGA2, H1-0, ERF, UCP2, KRT33B, KCNMB1, MT1F, H3C1, SIRT2, PDK1, MSH6, SRF, TXNIP, IL1R2, SRR, TYMS, PGK1, RGN, GSS, GHITM, FBXO5, H3C7, TES, EDN1, CASP2, PDCD4, H2AB1, CCNA1, CCND1, NREP, CCNA2, TRPC6, SOD2, H3C2, H1-2, SOD1, LMNA, GLRX2, SIRT1, CCNB1, RNF213, ATM, RAC1, MNT, CDKN2C, H2BC17, ADRA1A, MAPK14, CYP1A1, PARP1, ANAPC2, RAD54L, SEC63, APAF1, H4C2, PDGFRB, ING1, CHEK2, H2AX, H2BC3, MAP3K5, FOXO1, HMGA1, SERPINB2, APP, EIF2S1, H4C14, CARM1, APOD
